Paper: PMC10165825 (part 3 of 3)
Source: Rummagene, which extracts columns of genes from supplementary tables. Genes are given as human symbols even where the study used another organism, and not in the table's order.

Column: 13046_2023_2674_MOESM1_ESM.xlsx-Supplementary_Table_S7-Unnamed_11
Genes (350): TGM1, EGFR, FOXM1, OSGIN1, ENO3, NPC1, ZNF223, TMCC3, CRIM1, GSDMB, CFAP251, KIF14, DSC3, IER3, NR4A2, REEP6, ARHGAP40, CAPN8, TTLL11, CAV1, PPP4R4, TGFA, DNAAF19, KRT17, ARHGAP11A, LAD1, AMACR, NUDT17, FOXRED2, ASB1, PHGDH, SHANK2, PARP12, HMMR, MAPKAPK3, TRIM22, S100A2, ECM1, TMC7, IL1A, UPP1, REM2, MAP3K9, FCGRT, PRDM8, LRRC56, FBXO32, ZNF704, GRPEL2, TNFRSF6B, KLC1, MCCC1, SH2D4A, ZG16B, ST6GALNAC1, PPP1R15A, RRM2, BCL6, ZNF33B, KRT78, SLC20A1, PBXIP1, FGFBP1, ABHD8, IMPDH2, SPRR1B, SLCO4A1, PLEKHG3, LGR4, LGALS3BP, DUSP7, CIITA, PLAU, PLXNA2, PLLP, CDH13, LRRFIP2, C1orf74, CHST11, CD38, CHL1, MX1, HEXIM2, ARSI, MAPKBP1, SERPINA1, LRRC8A, MYO1E, MFSD2A, CRYBG2, NSD2, SDK2, PLEKHA4, PLK3, TCEA3, IVL, VSTM2L, CADM4, DLG1, SLC3A2, SLC20A2, FJX1, LAMP3, SERPINF2, SLAMF9, ZNF610, LTBP2, DSP, POLR1G, ERN1, KRT5, PLEC, MPHOSPH9, ELK3, ZBTB44, IL1RN, WDFY2, STK17A, SMTN, THSD1, MFAP5, AHNAK, LAMB3, MYO5A, HCAR2, MYO9A, NT5E, SCD, FOXJ1, CD7, TPRG1, ADAMTS15, FEZ1, PLEKHB1, ACADS, USP31, SLC25A20, DUSP1, BORCS7, TMEM154, TNIP1, IRF5, KIRREL1, SEC16B, IFNLR1, GADD45A, ANXA4, KRT14, DOK7, TOP2A, IRF6, EEF1A2, PPP3CA, SLC7A11, RYR1, ISG20, BST2, ALOX15B, FLNB, BHLHE40, ERRFI1, AJUBA, SPRR3, ADGRF4, KIF2C, SLC39A14, TAP1, GRHL3, SNRNP70, B9D2, TACC1, TENT5A, ZFYVE9, HRAS, ROM1, CALCOCO1, AKAP12, MICALL1, IMPA2, PSMB10, REC8, KCTD15, TMPRSS11F, PROSER2, SERPINB5, LGALS1, FZD5, TUBB6, SPNS2, SPEG, KLF10, TTBK2, ERC1, PSKH1, TREX1, IGF2BP2, TDRP, TCTA, ENTPD3, TNFSF10, C1RL, CXCL2, HELZ2, PIWIL2, LIME1, KLK5, ITGB4, SCIN, FOSL1, EHBP1, FAM13A, CSRP1, THBD, BNC1, TTC7B, BMP2K, GSDMD, NR1D1, S100A10, KCNMA1, PARP10, ACAD11, TOMM34, PRMT5, LYPD6B, SOCS3, SLC46A3, ELF3, SGSH, HLA-DMB, LDLRAD3, RPS6KA4, SLC48A1, HES2, NXN, PRSS22, MTCL1, ZNF547, GLB1L3, TINF2, KRT16, PDK2, PYGB, TMEM169, MMP13, GAS6, TUBB, ACP3, BBC3, FUCA1, FST, LAMA3, CCND2, FER, DSC2, DUSP6, ACTN1, ANO1, UNC5B, CDCA5, NBEAL2, KCTD12, PIM1, JAG1, PLA2G10, KRT6A, MMP15, SH2D5, FRY, MCFD2, FLNA, ACOT7, CKAP2L, AK4, G0S2, CAVIN1, FLT3LG, RTKN, EYA1, EGR1, CBR1, UNC13D, MYO19, CEP55, OCEL1, IGSF9, BTBD19, TPX2, FAM187A, ARID5A, AMOTL1, AUNIP, PKMYT1, DUSP14, TMEM40, TLE2, SERPINB2, EPPK1, FLYWCH1, XAF1, FMNL2, NEMP1, ACSS1, TMT1A, CLIC3, IL1B, PHLDB2, FUT6, CIMAP3, HBEGF, PARP14, IQGAP3, TRIM47, SPRR2D, TUBB4B, ITPRIP, VGLL3, SECTM1, WNT7A, TUBA4A, NMT2, LAMC2, RNF223, MTHFD1L, TEAD4, GGT6, ECI2, VSNL1, PPM1K, CRCT1, ISG15, ITGA3, IPCEF1, PISD, HLA-DRA, PYCR2, KLF6, SALL2, TPM1, NUP58, MREG, LY6E, RNASE7, KIF13A, ST6GALNAC2, DEGS2, CD44, SAMD9L, RAPGEF3, BCL2

Column: 13046_2023_2674_MOESM1_ESM.xlsx-Supplementary_Table_S8-Supplementary_Table_S8_Differential_expression_results_for_the_MHC_II_genes_shown_in_Figure_5C_by_progression_status_in_PML_datasets
Genes (8): CD74, HLA-DPA1, HLA-DRB1, HLA-DMB, HLA-DMA, HLA-DQB1, HLA-DRA, HLA-DRB5
